Gene lists read by software from the paper's tables and supplementary files (Rummagene). Names were converted to human gene symbols, whatever the organism studied; row order is not kept.

Genes (5): AKR1C3 IL1R1 IL1RAP PTGES SPP1
Column: pnas.201718004.nxml--Gene
Caption: was not significantly different in the uteri of recipients containing IL1B2−/− or IL1B2+/+ conceptuses (**Table 2**)  Endometrial gene expressionIL1R1IL1RAPPGFSPTGESSAL1SPP1

Paper: PMC5777074
